Source: Rummagene, which extracts columns of genes from supplementary tables. Genes are given as human symbols even where the study used another organism, and not in the table's order.

Genes (172): SH3RF1, ZDHHC6, ABCA1, PLCB1, CDH2, DNAJA2, CPEB4, CAMSAP1, KDM6A, CPEB2, RAB11A, TP53INP2, SLC24A4, PHF3, PGRMC2, ARFGEF1, DAPK1, NOVA1, LINGO1, EPHA7, STK39, CDH11, KCNH7, MAB21L1, SH3KBP1, DLG5, FBXO28, PAK2, GGA3, TRIB2, PTEN, KPNA2, EP300, ZNF385B, SMAD1, HIPK1, KCNJ2, PCDH9, SACS, GRHL3, ARHGAP21, SSX2IP, PELI2, E2F7, TOB1, PTP4A1, MAP1A, CPEB3, PPP3R1, ESRRG, ZNF462, ADAM12, SALL1, PRKCD, TP53INP1, MED13L, NAA15, RPS6KA6, PAN3, RTN1, ANKS1A, COL1A2, ZNF217, SLC25A16, CCN2, ADAMTS6, BICD2, ZFHX4, LEF1, SLC38A2, UBE2E2, PHF6, CEP350, DYRK1A, BHLHE22, TFAP2E, TCF12, CAMSAP2, MTPN, CEMIP2, BAZ2B, KPNA3, MARK1, TNRC6A, PHF20L1, YWHAE, COL22A1, NLK, STRBP, ACBD5, WAPL, EZH2, ZFC3H1, CHD6, ULK2, SEMA6D, UBE2D1, ZCCHC2, ULK1, DUSP5, GALNT10, ANK2, RLF, SNN, SENP5, KLF4, KCNK1, C2CD5, RANBP9, CCSER2, RAP2C, OSBPL11, PDCD10, TSLIG3A, MGAT4A, MTDH, CELF2, MATR3, ZEB2, USP3, UBE3A, NHS, EPC2, CDH4, PLOD2, GALNT7, ETF1, NAB1, WNT5A, JARID2, ZBTB18, CCND2, USP15, MAP1B, APCDD1, G3BP2, SLC71A1, UBR3, HMGA2, PIK3R3, BCL11A, ITPRID2, CELSR1, FBXO11, NIPBL, PIM1, JAG1, CREBBP, MAN2A1, CYRIB, MAP2, TET1, ERO1B, TNKS2, TAB2, EIF3A, INHBB, KCNQ4, KBTBD8, CDK13, COL19A1, ACSL3, TRPS1, FGF9, DMRT3, HOXA5, PITPNC1, MEX3B, RELCH, CDK2AP1, AKAP7, SRGAP1
Column: pone.0072662.s003.xls-Sheet1-Table_S1_173_target_genes_that_were_predicted_by_all_three_algorithms_Targetscan_Pictar_and_Miranda
Caption: human gastric cancers. Of these target genes that were predicted by all three algorithms (**Table S1**)  Target genes that were predicted by all three algorithms (Targetscan, Pictar and Miranda). (XLS)  Click here for additional data file

Paper: PMC3756000
